Paper: PMC12060153
Source: Rummagene, which extracts columns of genes from supplementary tables. Genes are given as human symbols even where the study used another organism, and not in the table's order.

Column: BLOOD_BLD-2024-026700-mmc1.pdf-16-Unnamed_0
Genes (25): ASXL1, ATM, BCOR, CEBPA, DDX41, DNMT3A, ETV6, EZH2, IDH1, IDH2, KIT, KRAS, NF1, NPM1, NRAS, PTPN11, RUNX1, SAMD9, SETBP1, SF3B1, SRSF2, TET2, TP53, U2AF1, WT1
